Paper: PMC11585206
Source: Rummagene, which extracts columns of genes from supplementary tables. Genes are given as human symbols even where the study used another organism, and not in the table's order.

Column: 12943_2024_2177_MOESM3_ESM.xlsx-NC-Ligand
Genes (34): CCL3L3 RETN XCL2 CCL3 GRN ADM BAG6 MDK ANXA1 LGALS9 CD40LG CCL20 TNF PROS1 NAMPT IFNG CSF1 MIF XCL1 CCL19 TGFB1 CXCL10 GAS6 TNFSF13B IL16 BTLA SEMA3C SCGB3A2 TNFSF13 CCL5 CXCL9 CXCL16 CCL2 CXCL11

Column: 12943_2024_2177_MOESM3_ESM.xlsx-NC-Receptor
Genes (34): SDC4 CCR2 SDC1 CALCRL CAP1 CXCR6 XCR1 CXCR3 TNFRSF17 HAVCR2 CCR7 CCR6 CD4 TNFRSF14 TNFRSF13C CSF1R AXL TNFRSF1B NUCLEOLIN NCR3 FPR1 CCR1 PLXND1 TNFRSF1A ACKR3 TLR4 PTPRC MERTK LRP1 FPR2 TNFRSF13B CD44 SORT1 MARCO

Column: 12943_2024_2177_MOESM3_ESM.xlsx-GGN-MIA-Ligand
Genes (36): RETN CSF1 IL1B CCL3L3 CCL23 GDF15 HBEGF BAG6 TGFB1 CXCL11 CD40LG MIF CCL5 CXCL16 NAMPT TNFSF9 CXCL9 VEGFA TNFSF13 TNF CCL19 C3 IL16 VEGFB GAS6 AREG IFNG GRN ANXA1 SCGB3A2 LGALS9 CCL3 TNFSF13B EREG CCL13 CXCL10

Column: 12943_2024_2177_MOESM3_ESM.xlsx-GGN-MIA-Receptor
Genes (26): TNFRSF13B SORT1 FPR1 CD4 TGFBR2 CCR1 CAP1 FLT1 EGFR NCR3 TNFRSF1A C3AR1 CCR7 TNFRSF1B CXCR3 AXL TNFRSF17 HAVCR2 MARCO CD44 TNFRSF13C TNFRSF9 CSF1R TLR4 CXCR6 PTPRC

Column: 12943_2024_2177_MOESM3_ESM.xlsx-GGN-MIA-Pathway_name
Genes (13): TNFSF13B MIF IL1A TNFRSF9 CD40 EGF IL16 VEGFA TNF CRYGC NAMPT SCGB3A2 GRN

Column: 12943_2024_2177_MOESM3_ESM.xlsx-GGN-IAC-Ligand
Genes (42): VEGFB CCL22 MIF PROS1 CCL19 CXCL9 GZMA C3 ANXA1 SCGB3A2 GRN TNF FASLG TNFSF14 XCL2 CXCL13 TNFSF9 IL16 SEMA3C CXCL11 TNFSF12 CTSG CXCL16 CXCL10 CD40LG IFNG TNFSF13 CCL5 TNFSF13B VEGFA CSF1 GDF15 CCL17 GAS6 XCL1 BAG6 TGFB1 NAMPT BTLA RETN MDK LGALS9

Column: 12943_2024_2177_MOESM3_ESM.xlsx-GGN-IAC-Receptor
Genes (40): XCR1 TLR4 SORT1 CCR4 TNFRSF14 CSF1R CXCR3 HAVCR2 LRP1 TNFRSF12A TGFBR2 NCR3 TNFRSF1A CXCR6 CR2 PLXND1 PTPRC TNFRSF1B TNFRSF17 FPR2 C3AR1 TNFRSF9 ACKR3 CD4 FLT1 LTBR AXL FPR1 CXCR5 F2R SDC4 NUCLEOLIN SDC1 TNFRSF13C TNFRSF13B FAS CD44 CAP1 MARCO CCR7

Column: 12943_2024_2177_MOESM3_ESM.xlsx-GGN-MLC-Ligand
Genes (28): CXCL11 LGALS9 CSF1 GAS6 IL16 TNFSF13 TNFSF12 CXCL3 IFNG TGFB1 CCL5 MDK CD40LG RETN TNF HGF TNFSF13B NAMPT CXCL16 GRN SCGB3A2 MIF CXCL10 CXCL2 ANXA1 BAG6 CXCL8 C3

Column: 12943_2024_2177_MOESM3_ESM.xlsx-GGN-MLC-Receptor
Genes (29): CXCR3 C3AR1 NUCLEOLIN PTPRC TNFRSF13C CAP1 FPR1 CD44 HAVCR2 ACKR3 TLR4 AXL CD4 TNFRSF1B CXCR2 CXCR6 SORT1 SDC1 NCR3 CSF1R TNFRSF13B TNFRSF17 MET TNFRSF1A LRP1 TNFRSF12A SDC4 CCR4 MARCO

Column: 12943_2024_2177_MOESM3_ESM.xlsx-PSN-MIA-Ligand
Genes (27): TNFSF14 ANXA1 MIF CXCL16 GRN CCL19 NAMPT IL16 IL1B FASLG IFNG MDK RETN CCL5 LGALS9 CCL3 XCL2 CSF1 TNFSF13 CCL22 BAG6 GAS6 CD40LG TGFB1 TNFSF13B TNFSF12 XCL1

Column: 12943_2024_2177_MOESM3_ESM.xlsx-PSN-MIA-Receptor
Genes (26): CXCR6 CSF1R TNFRSF12A CD4 LTBR PTPRC LRP1 TNFRSF13B TNFRSF17 FPR1 SDC1 CCR1 CAP1 CCR4 NCR3 TNFRSF13C SORT1 FAS HAVCR2 IL1R2 CD44 NUCLEOLIN TNFRSF14 XCR1 AXL CCR7

Column: 12943_2024_2177_MOESM3_ESM.xlsx-PSN-IAC-Ligand
Genes (36): CCL19 CXCL16 CXCL13 TNFSF12 XCL2 TNFSF13B BTLA ANXA1 IGF2 RETN NAMPT TNFSF13 LGALS9 CXCL10 CD40LG GRN GDF15 C3 GAS6 IFNG EREG IL16 MDK HBEGF TGFB1 TNFSF9 MIF FASLG CXCL11 TNF CXCL9 XCL1 OSM SCGB3A2 CSF1 AREG

Column: 12943_2024_2177_MOESM3_ESM.xlsx-PSN-IAC-Receptor
Genes (33): CSF1R CXCR5 TNFRSF17 NUCLEOLIN TLR4 FAS IGF2R TNFRSF13C PTPRC EGFR TNFRSF12A LRP1 TNFRSF13B AXL SDC1 TNFRSF1A CAP1 CCR7 CXCR3 HAVCR2 TNFRSF9 MARCO SORT1 TNFRSF14 SDC4 XCR1 TNFRSF1B TGFBR2 CXCR6 FPR1 C3AR1 CD4 CD44

Column: 12943_2024_2177_MOESM3_ESM.xlsx-PSN-IAC-Pathway_name
Genes (16): EGF SCGB3A2 FASLG TNF TNFSF12 OSM CRYGC IGF1 TNFSF13B NAMPT MIF TNFRSF9 GRN CD40 IL16 BTLA

Column: 12943_2024_2177_MOESM3_ESM.xlsx-PSN-MLC-Ligand
Genes (32): GRN TNF CCL5 OSM CD40LG MIF BAG6 SPP1 TNFSF13 MDK CCL2 TGFB1 CCL3L3 LGALS9 CXCL9 TNFSF13B CSF1 IL16 AREG NAMPT C3 SCGB3A2 IFNG HBEGF ANXA1 EREG CXCL10 CCL3 CXCL11 GAS6 HGF TNFSF12

Column: 12943_2024_2177_MOESM3_ESM.xlsx-PSN-MLC-Receptor
Genes (28): NUCLEOLIN TNFRSF13B TNFRSF1A EGFR CXCR3 MERTK NCR3 PTPRC TNFRSF17 HAVCR2 FPR1 CCR1 SDC1 MARCO LRP1 CSF1R SORT1 CCR2 SDC2 MET TNFRSF12A AXL CD44 CD4 TNFRSF1B C3AR1 TNFRSF13C SDC4

Column: 12943_2024_2177_MOESM3_ESM.xlsx-PSN-MLC-Pathway_name
Genes (14): IL16 TNF TNFSF13B OSM MIF SPP1 CRYGC HGF SCGB3A2 NAMPT TNFSF12 GRN EGF CD40
